Gene lists read by software from the paper's tables and supplementary files (Rummagene). Names were converted to human gene symbols, whatever the organism studied; row order is not kept.

Genes (188): IRF2BPL, ZCCHC3, LENG8, RAB38, GRB2, BACE1, ARHGAP24, SIK1, YY1, MYH10, MIER3, KPNA4, YTHDF2, ELMOD1, WDFY3, ZEB2, DCUN1D3, TNS3, PPT2, FBXL2, ST3GAL3, TMED9, RUNX1, TTBK2, SON, GLRX, TFAP2C, EPHA7, ZNF644, SIPA1L2, FOXA1, CTNND2, PROSER2, PGRMC2, HMG20A, TNKS2, SAXO6, YWHAG, DNAJC13, ATP2A2, TADA1, SOBP, H2AZ1, LHX6, SFPQ, CHP1, TCF12, CDK6, KLF12, EVI5L, BRD3, GATA6, E2F3, G3BP2, PAPPA, EGR2, PDCD4, ACOT7, CYP26B1, PHLPP1, EPHA2, KHDRBS3, GPR6, CAMSAP2, PTP4A1, KPNA3, PITPNB, PTPRG, TMEM237, TMEM135, PDS5B, SPRYD3, MAGI2, PPP1R15B, FKBP5, OSBPL1A, MAP7D1, TGFB2, BMAL1, TCERG1, MBNL3, STX2, RNF145, RBM7, STXBP5, SEMA6A, RAB30, YPEL5, FBRS, OLFM1, CCNE2, MATR3, DLC1, STAT5A, STXBP1, AMPD2, NRP1, UBE3A, DR1, MAP2K4, ZBTB18, PEX5, PPP2R2A, PRKCE, GPHN, PPM1E, STAT4, GPC2, SPAG9, TTR, TP53INP1, RARB, CUL3, IGDCC4, HOXB5, OSBPL11, LYPLA1, HNRNPF, CD47, LRRC8A, C1orf21, PPP2CA, CDK17, ZFR, FOXN3, RCOR3, CDC14A, MED13L, NUDCD1, HIPK1, CALCR, APBB2, RBMS1, SIRT1, OGT, CDK13, STRN, ELAVL2, JAG1, KIF1C, PITX2, RNFT1, SLC20A1, CDC42, KHDRBS2, PRKACB, NFASC, RAP2C, FOXA2, CHD9, SLC16A7, ASXL1, TAF12, SIAH1, ARHGEF18, TRHDE, SLC25A3, EXOC5, ATXN7, PPP3R1, CDC25A, ATP6V1B2, PLAG1, SPRY4, NRXN1, CBX1, SLC17A6, ZCCHC24, MBNL1, TSHZ3, IRS2, CREBRF, KCNJ2, DEK, STAT5B, TSC1, BAHD1, TRAPPC8, PCDH8, ATXN1, MYRIP, HIC2, DOLPP1, BRMS1L, SUPT6H, FOXP1, FRMD6, HDAC4
Column: 13046_2020_1680_MOESM9_ESM.xlsx-Sheet1-Target_genes_of_miR-141_predicted_by_PicTar_miRDB_and_TargetScan
Caption: Additional file 9 Supplementary Table 2. Target genes of miR-141 predicted by PicTar, miRDB and TargetScan

Paper: PMC7504642
